Paper: PMC7856796
Gene lists read by software from the paper's tables and supplementary files (Rummagene). Names were converted to human gene symbols, whatever the organism studied; row order is not kept.

Column: 40104_2020_539_MOESM1_ESM.docx-0-Genes
Caption: The expression of clock-related genes (BMAL**1**)  Additional file 1: Table S1. Primer sequences for qRT-PCR assays of target and reference genes
Genes (5): AANAT, BMAL1, CLOCK, CRY1, GAPDH
